Source: Rummagene, which extracts columns of genes from supplementary tables. Genes are given as human symbols even where the study used another organism, and not in the table's order.

Genes (14): BTRC, CBX2, CBX4, CCNE1, CDK17, CHEK1, FBXW7, GNA12, GNAI3, IHH, OMG, PHF19, SMAD5, WIF1
Column: ott-12-10535.nxml--Gene
Caption: the 28 potential target genes were negatively correlated with the expression of miR-497-5p (R<-0.1; **Table 3**)  Relationship Between Genes’ And miR-497 ExpressionISLRSUZ12LRRN3EZH1GPR124WEE1NOTCH2AEBP2RBPJWNT3ARPS6KA6CDC27AXIN2MAP3K3

Genes (14): ADGRA2, AEBP2, AXIN2, CDC27, EZH1, ISLR, LRRN3, MAP3K3, NOTCH2, RBPJ, RPS6KA6, SUZ12, WEE1, WNT3A
Column: ott-12-10535.nxml--Gene_1

Paper: PMC6910861
